Paper: PMC11155398
Source: Rummagene, which extracts columns of genes from supplementary tables. Genes are given as human symbols even where the study used another organism, and not in the table's order.

Column: thnov14p3127.nxml-Table_1-Molecules
Genes (27): CBX4, KIAA1586, MID2, NSMCE2, PIAS1, PIAS2, PIAS3, PIAS4, PML, RANBP2, SAE1, SENP1, SENP2, SENP3, SENP5, SENP6, SENP7, SLX4, SUMO1, SUMO2, SUMO3, SUMO4, TRIM27, TRIM28, TRIM38, UBE2I, ZNF451
